Paper: PMC6154782
Source: Rummagene, which extracts columns of genes from supplementary tables. Genes are given as human symbols even where the study used another organism, and not in the table's order.

Column: mmc1.docx-3-Nearby_gene
Caption: Supplementary material
Genes (6): PRKCD, AKAP9, SFMBT1, DAXX, ANKIB1, RNF157

Column: mmc1.docx-4-Nearby_gene
Caption: Supplementary material
Genes (5): MEIS1, UBE2B, NMUR2, LRP1B, EPC2
